Paper: PMC10867573
Gene lists read by software from the paper's tables and supplementary files (Rummagene). Names were converted to human gene symbols, whatever the organism studied; row order is not kept.

Column: mmc1.docx-3-Antibody
Genes (5): ITGA6, TFRC, PTPRC, PECAM1, CD24
